Paper: PMC8560695
Gene lists read by software from the paper's tables and supplementary files (Rummagene). Names were converted to human gene symbols, whatever the organism studied; row order is not kept.

Column: Table4.XLSX-Target_gene_of_upregulated_miRN-name
Caption: Click here for additional data file
Genes (1804): TBC1D2B ACTL6A RETSAT MKRN1 ZBTB34 CSMD3 MMD PLP1 CUL2 UBE2N STAG1 SESTD1 IQSEC2 ENO3 TOX3 MBTD1 TUB FOXJ2 NAT2 MYO1B SLCO4C1 ARHGEF17 DTD1 CEP85 ASF1A NFRKB VPS26C CEP350 KIF3C EFNB1 HTR4 SLC17A6 TRIM25 HOXA10 EML5 CCNJ RBL2 EMP1 SERP1 IP6K1 ARID4A SCYL2 RNF128 CHUK UBE4A DAZAP2 AKAP8 STAC2 RASGRP3 XIRP2 TMPRSS11E MYO6 ZCCHC2 ZNF148 CNTN3 RAB27B TTC14 HMGCLL1 NR2C2 FAM81A ULK2 ZFYVE26 ASIC2 RNF111 SMARCA1 EME2 VAT1 SDCCAG8 RAB11A BHLHE40 ABI1 FOSB UTP15 THSD7A TENM4 AHSG DHX32 WDR1 LIPH TSC22D2 LRRC34 ZBTB5 SH3KBP1 CCSER2 UCP1 RAP1GAP CD79B PLEKHA2 TSR2 NPPC ATL2 KIF5B NR3C2 SLC5A3 MAN1A2 FNDC3B AP1G2 MYT1L QRFP NUP88 ELOVL5 NIPA2 CCDC18 ABCA1 IVNS1ABP CDC42BPA SFXN1 FAT3 PLXNA2 EPHB3 PPARGC1A SYPL2 NBEAL1 CHTF8 AHCYL2 WWP1 BPNT2 GLYAT ATXN2 ULK1 TBC1D24 TMEM68 UPRT CEBPA VWA3B KCNC2 DNAJB4 FLRT3 PCED1A DIP2C PCTP TGFBR1 TM7SF3 TFAP4 SHOX2 ZCCHC18 COL6A2 CDKN1A SMC4 VSTM5 PNO1 ZBP1 NHS TRPS1 FARSB TRPC7 SAP18 ASXL2 KMT2A MYH10 GOLGA1 ATG9A COX17 CBARP ALDH5A1 ASPH NUCLEOLIN NADK ADGRB3 PAK1 ARHGEF9 CSRNP3 NDP LRATD1 PAK5 HYCC2 FAM135A HLCS SCAMP1 HES1 CELF2 CRKL PGAM1 FAM13A FBXO7 ZBTB10 DDR2 SGK3 DDX17 HNRNPH1 POGLUT1 GSK3A TIAM2 KPNA3 FBXW4 PPP1CB SERPINF1 TRMT10A FAM219B SRPK2 MFAP2 CDK8 BCL11A WDR26 IFITM10 WDR59 AGO3 RBM5 ABRAXAS1 NRN1 ELOC ZMAT1 KIF6 SOX12 CNOT6L THAP2 FOS TLCD4 MOSPD2 GGH SLC35G2 TENM1 SH2D2A RBBP7 ATAD2 CAND1 CBLL1 RNF6 TTLL13 MGAT4C ARPC5 SLC25A14 HECTD2 USP3 TIA1 VSX1 ALDH1A3 SIK2 BCL11B SOX4 ZMIZ1 EHD2 MED16 ROCK1 PPT2 STT3B RFX4 MRPL9 ADCY6 CREBL2 MACROH2A1 PABPC4 PDP2 ANK2 QSER1 ABCD1 HAPLN1 RAB1B ADRB3 PICALM ZBTB44 SLC26A3 GLIS3 ELMOD1 BTBD16 CADM2 TMTC3 LZTFL1 DCP1A THRB N4BP2L2 ETV4 SATB2 ERLIN2 KMT5B G3BP2 VCL RNF2 JADE1 ZYG11B FBXO30 SOBP PDZD11 BHMT2 LRP6 TLCD3A PIP4K2A FGF11 ARHGAP19 EGLN3 MBD3L2 TASOR IL1RAPL1 PHC3 SCAI RUFY3 AKAP13 RBFOX2 NRXN1 MED12L ZBTB2 ANKRD29 GPR155 PLXNA4 PHF8 CUX1 UBE2E3 SMAD5 VCPIP1 MIA2 ANO6 LIN54 PIWIL4 CHD7 CCNT1 R3HDM2 ARMC9 BRK1 UBE2Q1 ASAP1 EPHA7 ANO5 MYO5A ELP5 VCAN NOTCH1 TTBK2 ATP12A SLC23A2 ARFIP2 LRRC40 PPP3CA TBK1 GPR21 CAMTA1 CFL2 RB1 BMPR1B SLC39A6 ETFBKMT KCNJ3 THUMPD1 ZBTB20 WDR4 E2F7 SKAP1 WBP1L PTPN21 TMEM208 PPIG METTL13 NCAM2 BCL2L1 FAM168A SBF1 SLC35F2 ALKBH1 DAAM1 AGFG1 RAB22A PRPH2 MAL WLS ZBTB11 YOD1 ESRP1 PDZD7 CHSY1 ADCK2 ADGRL1 CGGBP1 TMCC1 HOXA5 LETMD1 MSR1 PACS1 TBC1D15 SLC2A10 TSHZ3 HS3ST3B1 ZRANB3 KDM7A PDE6A PLOD2 TXNIP ARL5B NOVA1 LRRC14 CPEB4 TAPBPL PBX3 SNIP1 H4C16 CDC73 SMARCC2 PDE1C DAB2IP TMEM245 PKP2 FANCI XPO7 ACVR1C NAV1 SELENOT ALG3 MEIS2 SON NRP1 NUDT15 CPEB3 RPAP1 GLIS1 COL4A4 MGAT2 ARAF CCT4 PRRG1 NETO1 DDX5 TXLNG LSAMP TIAL1 TJAP1 USP37 GTF2H1 SLC9A2 ANKFY1 MFSD6 SLC16A2 ZFX ATP6V1A STRN3 SCARA5 SLC35F5 FBXO47 RREB1 SKIL MRO TBATA IL7 FUBP1 SPOP PPTC7 CPLX3 SERTAD2 BRPF3 CAMK2B KCNMA1 MDM4 SAT1 ADAMTSL1 BAHD1 NFASC PEX6 DARS1 LYPD1 COG3 AHCYL1 ROBO1 NDST3 LRRTM3 MKLN1 RNF31 MARCKS NIM1K NECTIN1 HMGB1 FBXO8 SGCZ RNF144B POU2F1 HNRNPA3 AGO1 SMC2 DDX3X RALGDS LGI1 RUNX1T1 HOOK3 DHRS7B GORAB ASB11 FUT8 TNFSF15 GNB2 GPR101 SHISAL2B MAP3K2 ADGRV1 UNC5D HMGXB4 ALKAL2 NEUROD1 MACROD2 XPR1 ATP2A2 RPGRIP1L ZC3HAV1L TPD52 YWHAG NEDD1 IQGAP3 DDX3Y COL5A2 PDE4D ARFGEF2 CHD9 ZDHHC21 ZIC1 CNOT2 KAT2B NEK11 PIGX DPF2 KPNB1 TMEFF2 CXXC4 FOXP2 TAF1 TCEANC2 CEBPG SLC25A19 CMTR1 TNPO3 APC SYNGR3 GNG2 ARHGDIA NHSL2 CYYR1 ISL1 RBM28 GOT1 ZNFX1 ARHGAP29 NR2F2 SPAG16 CTAG2 TMEM233 RFC1 N4BP1 MMP16 ZDHHC24 ACSL1 GRIN2B DLX5 TET1 TSHZ1 GRIA1 SRSF4 EDNRB ZBTB41 STXBP5 PAPOLA EPHB1 DLX3 RBM39 AASDHPPT ADORA2B PPP4R3B ACVR1 SEC31A FUT9 VPS37D ZMPSTE24 BACE1 LPL PML CAMK2N1 USP33 SAR1B CDKN1B SCHIP1 RAP2B SOX11 PON3 FAM228B NUP42 TMEM167A HNRNPL MIDEAS CALCR IBTK ASIC1 TTN MIMS1 SNX17 HEPACAM2 JPT1 CD47 MOB3A SCD GCC1 TAOK3 ZBTB7A ARHGAP33 CLOCK TM7SF2 DNM1L LPP NEUROG1 SLC45A2 VEPH1 GPM6A FAM110B HIPK3 KLHDC7A OSCP1 PSMD11 DNAJC27 WDR41 PARD3 STOX2 SP4 EFNB3 SNX18 SEPHS1 CYTH1 EDEM3 COQ7 BCOR IGF2 LONRF2 WDR62 ACOT9 PIEZO1 EIF5 PPP1R12A FBXL19 CRIM1 IFT122 VPS50 GIGYF1 ELOB RPS6KB1 DTX3L ZRANB1 KCNQ3 CTNND2 SLC25A24 CSNK1A1 AGO2 CREBZF TMEM170B ERBB4 NADK2 HERC6 MYRIP SMIM15 ABRAXAS2 COL25A1 WDR54 MAGI3 CTSC DR1 SEMA3A RBP3 MFNG ANO4 ITGA8 CHD2 NHLH2 JAZF1 HELZ RSRC1 SND1 DPYSL3 RAP1A CNTN4 CTBP2 ST7 SRSF10 TREML4 DDX6 NSRP1 WFDC13 SOX9 RGMA NR3C1 KSR1 CNNM1 COMMD2 FHIP1B OSBPL6 ELAVL2 FAF1 TGFBR2 ELP1 EPN2 PLCL1 TNRC6B TRAPPC11 FHL1 BTG1 ADCY10 ZC3H14 KCTD9 NR4A3 PRR3 DGKZ UBE2R2 RASSF2 FZD5 LILRB4 FAM13C SEMA4B DLGAP1 CUL4A PRKAA2 PPP1R1B WNK4 NUDCD2 NSUN5 ELAVL3 PRRC2B PAN3 PARP8 NPAS3 CEP43 MSS51 KDM6B APP DCX FLT1 JAKMIP1 GATA3 PTOV1 HOXD8 PARG INO80 PCSK5 CACNB4 DCDC2 ANKRD44 GPR50 ZFP1 MOB1B NRAP PTER BRINP1 MBNL1 GPRIN3 FOXC1 ACTN4 ATXN1 DYRK1A SEMA3E USP40 GARIN1B DLD HIVEP3 CCDC24 LUC7L3 CD36 PIGB MED24 RPS6KA6 FRMD4A FAM53A NOL7 PHC1 SLC12A6 CYSTM1 PGAP1 TMEM263 ZFP36L2 CD247 ABCA9 DIXDC1 PSMF1 VLDLR EHD3 ABCE1 NKAIN3 ETF1 CCNE2 GPX6 FOXP1 DENND4C SOD2 MTMR4 ATP2B2 TMEM106B B4GALT5 LATS2 MIER3 CD180 NUDT2 CIRBP SLC22A23 RYK IGF2BP3 PDE8A PLXNC1 STMN4 AHI1 RAB39B USP24 RNF214 RYR2 CDKL4 GLRB ZRANB2 TMEM150C KRTAP9-1 UBR3 SDR42E1 LMCD1 CEP290 LPAR4 DOT1L STC1 AQP1 PXDC1 EPYC OPRL1 LRCH2 TACC2 SPDYA PLPP3 GABRA3 CACNG2 ADAMTS18 ST8SIA4 RPS6KA4 NAGPA CC2D1A TRIM44 LRRC49 CTCF AHNAK GALNT1 TBL1XR1 PPAT HAUS2 MEX3D HDGF SV2A ZDHHC20 NPTN SNCAIP LMO7 CDC42SE1 HSF5 ENY2 NARS2 MTMR7 SGPL1 ADGRL3 SH3BGRL ATRN DPP8 PGPEP1L CRISPLD2 HIPK1 MRPL17 CCDC88A MEX3C NLGN1 MPI SCFD2 AXL PYGO1 ADORA1 AASS TYMS BIRC6 ROCK2 SMARCE1 ZC4H2 ACER2 CNN3 TNNI1 SDC1 PCDH17 PDE12 PPP2R5D ZFHX4 HTRA3 HSPA4L ARHGAP18 ADAD1 GMFB MNAT1 SYNCRIP MLLT3 NFIX OAZ2 POU2F2 RGS3 UBE2H SPINT3 SMIM13 FOXJ3 HMGB2 LRCH4 LURAP1L ADAMTS17 LHX6 NRG3 ADAMTS9 CTC1 PHLPP1 DENND4A ANAPC4 RNF14 AK9 EHF SYNJ2 NUP160 TMED4 PPP1R7 PDLIM7 GLCCI1 DCUN1D1 SKIDA1 MINDY2 ARHGEF18 SH2B3 ERC2 DNAJA4 ATF6B MTF1 PRPF4 MTUS1 ZBTB18 KANSL3 CAMK2G CLTC SOX5 FAM107B OAT RAB2B STARD7 NCKAP5 VPS29 SYDE1 DCAF7 NID1 RB1CC1 TSC22D1 CDH10 SLITRK2 LARP4B SPRY1 MMP8 OTUD4 OSGIN2 TAB3 PCDHA10 ISM2 SREK1IP1 UNK KCNB2 BCL9 LRP1B ATRX PTGR3 MEF2D H3-3A NR2F1 CLIP1 UBE4B ATXN1L CD22 TDRD5 CLK1 WRN LRPAP1 BBX GCM2 CPEB1 PDGFRA NFKB1 MYO9A UBE2Q2 E2F2 FGF9 ZNRF2 FRS2 SIDT2 HTR7 RNF138 PKNOX2 FRRS1L RGL2 POU3F4 HNRNPK CIPC CTTNBP2NL ACBD5 TNRC6C ARMCX2 SEZ6 BHLHE22 TOX4 AHCY RBM26 PHKG1 DYNC2H1 ARPP19 KLF7 SLC6A9 DOCK7 RBMS1 RIPK2 MARK2 PGC RTN3 ASB1 PHACTR1 PIANP DERL2 RRAS2 PRDM16 FAABTP E2F5 HIRA PTBP3 STX16 AGPAT5 IGF2BP1 GPKOW CLEC6A USPL1 NABP1 LPCAT2 TRANK1 NFAT5 MED13 TIPARP DECR2 MYBL1 TTC21B TMEM43 NSUN4 IFT52 GLRX2 MIMS2 JAG1 SRP19 PMS1 CD86 GPR45 ARIH1 CTHRC1 CELF4 ANKRD12 PURA EDA2R PPP2CA CR2 CBFA2T2 PHF1 SUPV3L1 ZCCHC24 PCDH15 TCAIM KHDRBS1 XPA SLC4A10 LATS1 QKI IRF2BPL PUS3 NFIB WDR43 IPPK BRAT1 SETBP1 ADD2 PTGER4 KLC2 PDGFB DOP1B MBD6 PPM1L SLC12A2 ADGB ITGB8 PCDHB13 REV3L SHKBP1 PSMB11 AASDH EML4 NUMBL TACC1 MTDH POU6F2 MBNL2 MEAF6 CEP170 U2SURP BRAF LPAR6 ZC3H12B SDK2 ZBED6 DAP SMG1 CLEC14A GZF1 APOB NAB1 DBN1 PCMTD1 PCBP2 CYRIA GPR158 TERB1 KANSL1 NCKAP1 SETD7 VRK1 SLC15A5 ARHGAP1 HS3ST4 SAMD4A PPP1R11 PTPN12 NAV3 MAGT1 DMXL1 MED1 GRIK2 CNOT1 ACE2 RRAS KCND2 SLC26A7 E2F3 PP2D1 MORF4L2 AZIN1 FGD4 FLYWCH1 OGT UBP1 UQCC1 ADAM10 SERINC4 FMR1 FBLN5 CD33 AGAP2 MECP2 HNRNPA2B1 PTGS2 CALM1 SLC22A6 HMGCS1 PIK3C2G NAMPT GLS WWC2 LRRN3 HSPA12B CREBRF PLXDC2 AK6 MAP4 MYLIP PPP2R5A RPS6KA5 ARHGAP6 GNAS ARHGAP12 CARD10 SNX30 PAQR9 OPHN1 GTF2H4 FMO2 KCNQ5 NRF1 PAX8 SLITRK1 FANCD2 DZANK1 KPNA4 OSBP TCF4 SPTBN2 ISOC1 TAFA2 PTCH2 TAPT1 IRF2 TNRC6A BMI1 BMP2K METTL3 ERF GABRA1 LPCAT3 CDK13 LIF SEPSECS EFNB2 OPTC GDF11 COPS5 NCOA1 CDK6 RNF4 FGF14 BRWD1 UBXN7 INPP1 VMP1 SOCS6 SOX6 DAB1 HELLS TAB2 PKDCC SCIMP ZC2HC1C SCLT1 TTC3 PDE4DIP OSBPL11 RAB11FIP4 REXO2 BLCAP RFPL4B OSTC TGIF2 SPARC ZFAND3 STEAP2 SPINK5 PHOX2B TCF7 OSBPL9 TMEM229A HOXD4 NCDN BCL6 FOXF2 ZNF219 USP42 THTPA NAA15 RAB3C SYT1 TFCP2L1 SPRED1 LINGO2 TUBGCP4 LIG3 RSBN1 PGBD1 GGPS1 CAMTA2 ETS1 PPP4R3A MNT DLG1 ENG PSD3 TMEM209 TENT5C GPR141 SCAF8 MAGI2 PAX3 GJB1 BARHL2 DTNA TTF1 NEB SUDS3 XPO4 MTF2 AKAP10 STXBP5L NT5DC3 RASA1 SYNDIG1 IQGAP2 SCN2B TDP2 MYRF KLHL28 GGCT TMCC3 PBRM1 PTPN22 RAD54L2 DCUN1D3 SERTAD3 MEX3A DPP10 ZFYVE27 PDE1B ZFAND5 B3GLCT PJA2 SYDE2 ADCY3 RHEB LCORL BRINP3 PTEN NEK9 RHAG GOT2 NTRK2 FCER1A PHF20L1 TRAF7 SLC60A1 SLC25A27 CACNB1 FIGN WAC PURB RAB14 ACVR2A GLRA2 XKRX FZD7 RBM27 HTR2B PHIP PLCB4 TTLL4 BRCC3 RASAL2 CDH4 FGD5 ELAC1 HIF1AN SMARCA5 NRIP3 NEURL1B TEAD1 PRRG3 FBXO10 MSN UFL1 VAMP4 EFR3A NCOA7 MEF2C SCYL3 HAVCR2 NFYA WSB1 ST8SIA2 GRPR PTPN4 SYCP2 FNDC5 BRAP PGPEP1 CRTC2 GCFC2 CALB1 UNC80 PER3 CPEB2 NUTF2 MAP3K3 YTHDF3 PDE6D DENND5B SORL1 TSPYL1 D2HGDH GNPDA1 TINAG WASF1 RNF152 ARK2C BLOC1S5 CLPTM1L USP15 SEMA3G NEK1 CFAP184 SPAG9 DMD UPF2 ZC3H12C SLC25A13 TRIP11 TMEM260 FAM161A PCNX1 PUM2 ZDHHC16 HCN3 ONECUT2 FMN2 WDTC1 IRS4 RNF38 SENP6 ATE1 KCNH7 MILR1 EBNA1BP2 ZFR COL12A1 ANKRD52 LMAN2L PPP6C PAK3 FAM124A PRKCG TRIO XK BCORL1 FAM217A TRIP4 HAS2 ZNF423 HAND1 TRHDE USF2 KPNA6 SLC36A4 MED27 RLIM AGAP1 LEP KBTBD2 FGF10 ARNT2 DCP2 ATG7 BBC3 SLC4A3 ASXL3 GALNT7 ARL15 CD4 CCR9 B3GNT5 PABPC4L LRRTM2 MRPL48 PRMT5 CAVIN4 TMEM69 HOMEZ HECW1 MID1 RFC4 FEM1B PDS5B PHF6 IFIT2 GRIP2 VEZF1 USP48 SYNGR2 ARF6 NPTX1 AMOTL1 PROX1 PAX9 CHD8 ECE2 PITX2 SNAP25 SLC25A17 SAXO1 KLHL15 GPR85 NYAP2 MED13L SHANK2 NFATC2 IL36A SACK1H CNKSR2 NKAIN2 ZGRF1 OLFM3 TASP1 SP1 SDHAF3 STMN2 HSPD1 MAP3K7 NUBP1 MPP2 BPIFB2 PDC PPP4R2 STRN GINS2 ARHGEF38 DACH1 NSMCE3 SEMA3C LRRC8A CLGN GIN1 MYCN LALBA ETV1 RAMP1 WNT2B EPC2 PRPF39 DLG2 GPBP1 SLIRP PSME3 TENT4B SYN2 TMEM255A EP300 SIRAL1 MEN1 HERC1 PRMT1 ACSS3 APH1B ARHGEF33 LEF1 NUF2 HRH3 RBM47 RC3H2 CTU2 SOCS3 RECK KDM5A PTGER2 DHX30 VTN AGFG2 NCOA5 PAX6 SLC29A3 MSX2 ZMYM6 SLC1A2 FIGNL2 ARHGAP5 AHR NR4A2 QRFPR RTL5 GPR62 MGA PLAGL2 WDR44 LYRM9 HSD17B7 CTH ZFHX3 CORO2B ATG2B TNPO1 SEMA3D RGS9 EBF1 CEP120 MYOD1 MLLT6 PRRC2C MROH1 DDHD1 KIAA1217 GPR3 RPRM PNN NCOR1 FAR2 ATP1B4 ERBIN SFTPB FBXL4 HECW2 AR CNOT6 TTC19 WNK3 CKS1B TMEM47 TRIM52 TMEM169 PLCXD3 ANKRD11 TMEM237 RICTOR ABI2 TAOK1 ELF2 TCEAL1 ARMC8 SYCP1 SLC30A7 SHOC2 WIF1 ICOS AMMECR1L CHPT1 SH2D4A P2RY1 TRNAU1AP HMGA2 FLNA R3HDM1 STAU1 PHF21A NOTCH4 XKR6 FOXO3 PPL SOCS5 MRPL58 MET ABHD15 DBR1 SNX29 ZNRF3 LPCAT1 RFX3 HAUS8 RGS7BP TMED8 SORCS1 INPP5B CLCNKA TMEM214 ABITRAM SRC XRCC2 MFSD8 SH3RF2 FBXW7 HOXB4 TIMP3 SAXO6 RHBDF1 DCHS1 FGF18 SULT1B1 POU5F2 MUTYH RPL10A SOCS7 SASH3 KMT2C KCNK3 ANK3 DPY19L1 B4GALT2 MAB21L3 TMED5 HOXB7 STXBP6 MMS19 ADAM17 RNF25 UBL4A PTMA PRLR OLA1 SNTB1 BCL9L LCOR NECAB1 CDK17 WFDC8 GINM1 PIAS1 MBLAC2 BOD1L1 HTR2C ANKRD28 NRIP1 RBM7 NAA30 COL7A1 IFT80 ZZEF1 GABRB3 TBX20 CALU PRDM4 ZBTB21 SLC9B1 SUSD2 FGGY MRS2 AHDC1 TRIM66 PIK3C3 HNRNPUL2 GPHN FKBP5 BLMH MELK BCAP29 CDKAL1 AXIN2 SYVN1 RPS6KA3 PTPRD NFIA CACNG5 USP9X NUFIP2 COL1A2 ZEB2 KCTD10 THBS1 ARF1 RORB B3GALT2 FBXO41 RALGPS2 SPINK13 CHFR PIGM SLC2A9 VARS2 CCDC122 ASF1B ECT2 EIF4EBP2 H3-3B RDH10 PSMB1 GPC6 ARID1A IFNLR1 IRF2BP2 RSBN1L HEXIM1 SSR1 RASSF4 HOXA1 RAPGEFL1 ZFP36L1 PDE9A PLSCR4 ABHD5 CUL4B IKZF5 ARHGAP15 COL27A1 ATCAY LMBR1L DAW1 ST7L SNED1 CYP1B1 BRD1 CCDC91 KLHL2 ZBTB1 DYNLRB1 ASTN1 RIC8B ZIC5 WIPF1 DOP1A HOXC8 PCDH19 RNF217 VAMP2 STRBP SCUBE1 PRRT2 THSD7B CNTNAP1 IFT56 ACSL4 TBC1D14 ZIC3 DNAJA2 GOLPH3L YTHDC1 TMEM184C AMIGO1 THSD4 SLITRK6 BLOC1S6 SORT1 ELOA ELAVL4 LRIT1 SLC7A4 NUP153 ZBTB26 CDH13 CHRD PLEKHH2 HNRNPR RBM25 TRIM36 FGD6 BRWD3 GABRA5 THOC2 CNOT9 SCN7A EPHA3 DHX9 EVI5L SP9 ARHGEF12 MECOM MRPL33
